Paper: PMC6546829
Gene lists read by software from the paper's tables and supplementary files (Rummagene). Names were converted to human gene symbols, whatever the organism studied; row order is not kept.

Column: Table_5.XLSX-gene_list_S_GV-Table_S5_2_Genes_in_DMRs_between_sperm_and_GV_oocytes
Caption: The annotated genes encompassing all DMRs from the six comparisons are summarized in **Supplementary Table S5**  Click here for additional data file
Genes (399): SP7 ARNT2 SORCS3 UPK2 MAD1L1 NYNRIN KLC3 TMEM63C TSPAN11 SPIB INPP5E SLC4A3 OSM HPN LGI4 TNFRSF10D SUFU IL2RA TSPAN32 C5AR2 NRXN2 UPB1 NOD2 CHCHD6 PDE5A ENTPD8 LIMS2 PARVB ST6GALNAC2 FGFR3 PDLIM2 FBXL16 BEGAIN PDE2A KCNN4 KCNK7 EEFSEC NRBP2 FLNC TNS1 IFITM1 SRMS SUSD2 GPR17 AXIN1 LRFN3 SMTN TTYH1 IKBKE AIF1L SH3BP2 TSPAN4 SLC35G6 MBP GAS2L2 PHGDH LSP1 SLC67A1 EFCC1 GRAP EDN3 TSPEAR MLXIPL MOSPD2 AK8 EMID1 GMDS TMEM151A LRWD1 FAM167B BOK ATP8A2 MGLL ASAP1 MSLN GPR37L1 CRYBG2 NUP210 TCEA2 SFMBT2 SLC22A23 NTN1 LTBP2 GRB7 NOX4 TSSK1B FGF14 ATP2A3 GGT5 CPLX1 PDCD1 GLRX SLC9A3 SPDEF GAL MICALL2 MLPH TTC38 ALKBH8 KCNQ1 PFKFB3 IGFALS TNXB PARD6G HDAC10 SCGB1A1 GSDMD AQP7 MAP3K5 GRB10 ZNF423 LHFPL3 CHMP7 SLC1A7 CARD9 TMUB1 ARC COL13A1 MAPK13 SLC5A10 UTRN EXOC3L4 JPH3 RHOBTB2 RTL1 ADCYAP1R1 LMOD1 HCRTR1 COL1A1 ZNF444 FAM167A GAK GPI LTA RXRA AGXT AGPAT2 RHO FCGRT C1QB PLXNA2 TNNT3 MAPK8IP3 TBC1D22A PRKAR1B ADGRA1 SLCO4A1 CSPG4 SLC7A5 LRRC8E PTPN7 CHRNA4 POLR2J KCNK9 NSG1 TTYH2 AGPAT4 GNA15 MAGED4B SLC6A12 VAV1 RSPH14 ANO1 PLA2G2F IFITM3 TRIM46 SLC39A4 CHST8 CD151 LRRC61 PER1 RPS6KA2 SLC6A13 SLC6A9 RASA3 TRIB3 GNAI2 FLNA PWWP2B MYBPHL DCP1B ACP5 FHL2 LRP8 ABCA9 PCGF3 ADAMTS2 SARDH F10 AQP5 CSRP1 TFCP2L1 TBXT KCNB1 ASIC3 CABP4 SFRP1 SLC13A4 CPZ SYNE3 PKP3 KRT79 ITGAD TRIM56 TAFA5 NALF1 SLC6A6 EPS8L3 BRD9 SCLY ROBO4 NCF1 ST8SIA2 TXNRD2 CAMK2B PIK3R6 PADI4 VIPR2 SPATA3 GTF2IRD1 LOXL4 CDHR5 FADS2 CLTB MMD2 TMEM184A ZNF408 GFI1B COL27A1 KANK2 CARD11 MAP3K11 STMN4 DBH CNTNAP4 MYOM2 CDK5 ISLR ITIH1 TMEM130 MSI2 SAMD4A NOL10 MACROD1 ALDH1L1 LRRC4B CYP11B1 ADARB2 LFNG SEC14L1 MAPK12 ZNF75D GNB1L ADAMTSL2 SGCA SEMA4C IFITM2 SLC25A45 LRRN2 NR4A1 MEF2B TMC6 CYP4A11 LAMB2 PCDH1 ADSS1 CTBP2 PRODH RNF43 RUNX3 OSBP2 HR GRK1 SMO RNF122 NECAB3 ENDOU BCL2 H1-8 GSN ESPNL TNFRSF1A GRIK4 PEBP4 IRF2 ADCY1 ZPBP MUC1 RAB20 ZCCHC17 PDE6B RBFOX3 IGSF9 TWIST2 ADAP1 CRHR1 COL26A1 ASPG IGLON5 ST8SIA5 ARHGDIG FGFR1 ENG ADGRB1 C3 EMILIN1 NTRK3 SFMBT1 CSDC2 ACAP3 EPHB2 SLC7A4 SLC6A18 DOK2 NTNG2 SAMD10 FXYD1 PDGFRL PADI1 ST14 UCN3 ERI3 BCAS4 GCGR SLIT3 THAP4 TNFAIP2 EXOC3L1 CELF4 TMEM270 KIRREL3 GUCY2D OTOF PTPRE VILL QPRT DIP2C KCNK5 SLC25A47 IP6K3 DLK1 DPYSL4 PEPD NTN3 PTPRF GGT1 OTOG OLFM2 THBS2 LAD1 PFKL CTRB1 SLC8A3 ZIM2 TNIP2 PLCL2 P2RX1 LRRC3 TSNARE1 TRAPPC9 TUBB2B EPS15L1 LGALS3BP OPRL1 ALDH3B1 CRTAC1 TPRN INS CD244 GATA5 LRGUK SFTPB PAEP TBL3 GTSF1L MINDY4 MYADML2 KCNIP3 PDIA2 ADPRHL1 ATP9B JPH4 PTH1R VAMP2 SYT15 BMP8A MYBPC3 CCDC42 PLCD3 HDAC5 PMEPA1 CD164L2 CXCR3 GTPBP10 FCN1 COL18A1 ACSBG1 SMOC2 ARL11

Column: Table_5.XLSX-gene_list_S_GV-Unnamed_3
Caption: The annotated genes encompassing all DMRs from the six comparisons are summarized in **Supplementary Table S5**  Click here for additional data file
Genes (138): MTREX ARMCX3 DNPEP SHOX KCTD1 ST8SIA5 FGF4 UHRF2 ITIH5 CPLX1 MRPL2 COPS9 PDE5A SPINK4 MSN COL11A2 TMC4 LTBP3 CPE MET KIRREL3 CD63 FBXL16 CDK13 MERTK ELAPOR2 NFKB1 ADRA1A H1-2 APEH RPL19 SLC22A31 SLC38A9 KLC2 THBS2 ZNF366 CAMKMT KATNBL1 YBX1 RLBP1 ADD2 TTPA IGSF23 TRIM33 ASCC3 SUFU NRDC NSG1 HES6 DGAT1 MYOF ARRB1 ATP1A1 NECAB3 DOCK9 WRN FRMD5 IGLL1 FBXL20 RNF122 HOXA3 SYN1 RALGDS IYD CFAP97 UNC5D MNT PGAP4 CUX2 GALNTL5 GRIA1 TNFRSF10D DNMT3A MKLN1 FIZ1 THOC3 MRPS11 DBN1 ITPR2 SPRYD3 COLQ SCNN1A RNF8 ERC2 PTPN23 DYSF TNFRSF1A DEPTOR ENTPD2 GFRA3 BARHL1 MYCBP2 ASB4 CHD4 PLCB1 GTPBP10 SLC12A2 ADAMTS3 CYP17A1 AXIN2 LRGUK ZNF75D RGS7 FSTL5 KDELR1 LHFPL3 NLRP12 SLC44A5 ISL2 COPG2 ACADS MAK SEMA4D NUP210 PPP1R7 RAB37 CDX1 CD38 ENPP3 APLNR PRODH CERS6 RALGPS1 PCDH17 CTNNA1 TNC ARV1 CUBN PREX2 SYNPR PIK3CG DNAH3 SLC16A7 MPZ UBN2 THAP4 CHMP4B SGSM1

Column: Table_5.XLSX-gene_list_S_vivo-Table_S5_4_Genes_in_DMRs_between_sperm_and_in_vivo_MII_oocytes
Caption: The annotated genes encompassing all DMRs from the six comparisons are summarized in **Supplementary Table S5**  Click here for additional data file
Genes (237): AP1B1 APBB1 ELN LZTS3 LYSMD4 PTPRF DBH CAPN5 RBFOX3 SPEM1 EPHB2 SUFU NCAM1 PPARA KANK2 CSF2RB RBM38 PIDD1 PFKL SLCO4A1 NRBP2 MLPH NRXN2 TRIM50 SLC4A3 ADGRB1 CELF3 PER2 ZNF423 RAB37 AK7 ADORA1 YPEL3 FADS2 TNNT3 KCNK9 TFDP1 NAIF1 RNF183 CSRP1 SUMF1 CHRNB4 PEBP4 GLS2 APBA2 DOK5 FAM168B MACROD1 GRID2IP OSR1 TNXB TTYH1 PFKP CARD11 TTC38 IGF2BP1 EEFSEC BCL9L SLCO2B1 EXT2 LAMB2 PADI4 SMOC2 CPNE5 RASA3 PHC2 IGLL1 PHB2 TNIP2 COPZ2 KCNQ1 SLC22A23 GRIFIN UNC93A CCR7 ARNT2 HDAC10 OLFM2 RTL1 NHERF2 ZNF75D PLXNA2 PCBP3 COLEC11 F2RL3 TMEM177 LSP1 F13A1 ASS1 CNNM1 ADCY1 CSPG4 SP7 LRGUK MDFI SEZ6L2 DPP6 SLC39A11 VILL OTOP2 MRC2 HTRA1 TEKT4 CHRNA4 RHO BDKRB2 TNFRSF10D EPHX1 F10 DPYSL4 ADGRA1 GRIK3 RHBDF1 RNF122 MAPK11 PRKAR1B B3GAT1 CAMK2B RPS6KA2 ST14 ARHGEF17 PRODH NADSYN1 PHRF1 ATXN2L DTX1 LIPE BIN1 AGT ALX4 OSBP2 SORCS3 RYR1 TMEM184A ITGA2B TBC1D10B TBC1D10C NRM LRRN2 ESPNL AXIN2 TNFAIP2 QRICH1 TRIM54 EPHB4 EGR1 RSPH14 ALPK2 COL18A1 FUT6 CDHR2 MAD1L1 RHOBTB2 IGLON5 PKP3 INPP5E TRAPPC6A THBS2 CHST13 ATP9B SH3BP4 NUP210 INO80D RNF220 LIMS2 PWWP2B TWIST2 NSG1 VAMP2 TAFA5 KCNB1 NPAS1 PPP1R16B BRPF1 ASPG OBSL1 CCND1 PDLIM4 TSNARE1 ISLR PKP1 BOK GATA5 LMF1 LRP11 LDB3 GPR37L1 GRK1 DNAJC17 GNB1L ACP4 MAPK12 UPK2 ADAMTS2 CLDN19 LMOD1 IKZF4 SLC67A1 ABO MGLL SCN5A JPH3 TMC6 NINJ2 SMTN DMBX1 NECAB3 CACNA1G SLC7A4 CA5A KCNJ15 CPQ SLC2A10 MYOM2 CHRNG MYMK RAB20 KLC3 CPLX1 IP6K3 ASAP1 CARS1 PTPN7 SH3BP2 SERPINB1 BARHL1 XYLT2 SLC25A47 TBC1D16 NUAK1 GPR146 IKBKE ANO1 WNT5B CES2 BEGAIN PIANP

Column: Table_5.XLSX-gene_list_S_vivo-Unnamed_3
Caption: The annotated genes encompassing all DMRs from the six comparisons are summarized in **Supplementary Table S5**  Click here for additional data file
Genes (112): RNF6 ATP1A1 KCNAB3 UPK2 GHSR ITPR2 SBNO2 PHLDB1 TPT1 KLF9 OPRD1 SPINK4 TMEM185A KIRREL3 ZIM2 ZNF75D PRKG1 SORCS3 PSD CALY ZNF524 BCL2 ZSCAN10 ASB4 FRMD5 AGPS FBXL20 MET IRGQ UNC5D GPC3 PUDP NRXN3 FCRLB RHEBL1 GFRA3 MSN MRPS11 FUT2 CDK13 PGAP4 ZNF787 SLC16A7 CFAP184 ASB5 RABEP2 SPEG RGL1 SLC38A9 B3GAT1 RARG FANCC PTPRK UBN2 MEIS3 CTNNA1 SLC4A7 CHRNB2 ZBTB7A LAMB3 DOCK9 SLC29A4 VPS51 ADAMTS3 IYD FCSK LRGUK ZNF395 TRIM62 METAP1 CUBN ACSF2 PHEX CHMP4B FHOD3 B3GNT9 RPL19 DYSF ARHGEF19 RGS7 DUSP7 WRN PDE5A C3 PTPN23 MAPK11 NABP2 ELAPOR2 SYN1 ITPKA MOB3B CAMKMT INTS1 ALPL RAB37 PIK3CG RELA ASCC3 MYOF ENPP3 PLCB1 ZNF444 RNF122 MOSPD2 UNC80 ERC2 EFCC1 MTREX SYNPR NFKB1 CERS6 AMN

Column: Table_5.XLSX-gene_list_S_vitro-Table_S5_6_Genes_in_DMRs_between_sperm_vs_in_vitro_MII
Caption: The annotated genes encompassing all DMRs from the six comparisons are summarized in **Supplementary Table S5**  Click here for additional data file
Genes (533): VIPR2 NCF2 NAT14 NOS3 VSTM2L PLXNA4 ALPK2 HRAS RAB37 FGFR4 TMEM63C SHB AGPAT2 SCN1B GALK1 SLC39A11 CPQ FOXJ1 RNF43 LDLR SLC7A4 NADSYN1 EFNA5 TEKT2 CD99 SLC39A4 RORC FUT7 GALNT6 ARRB1 COTL1 PADI1 ADCY3 MZT2B TP53I11 SLC13A5 RCC1L TBC1D10C KCNIP1 EFCC1 ASS1 FKBP10 IL10 DHCR7 TFCP2L1 TLR9 GRAMD1B PPP6R1 TNNI2 NUP210 ADCY5 SLC25A47 GLI2 PRKAG3 RAPSN PKNOX2 GGT1 PWWP2B PEBP4 PSAPL1 CUX2 LOXL3 OSM ADAMTSL2 TTYH1 MBOAT7 COL26A1 ACP5 PHF19 SLC6A18 ENTPD8 CHRNA4 RSPH1 RASGRF1 PCDH1 KCNB1 PXDC1 SLC5A10 RBFOX3 GATA2 CELA3B MACROD1 CARD9 CARD11 BCAM GRIFIN ABCD1 LOXL2 BDH1 HOXD10 RHO XXYLT1 CLEC11A PRR5 LEMD2 MIF4GD HDAC11 FGFR1 CDH22 SPEG CACNA1A KIRREL3 SP2 MSI2 LIMD1 CPZ ANXA8L1 KCNQ1 MAPT OTOG PRKCA PAK3 TBC1D16 GPR37L1 TRPV4 SERPINB1 FADS6 SCN5A SLC7A1 SLC43A1 EEFSEC SLC4A3 ITPR3 PRKAR1B FNDC11 CSPG5 PLXNA2 TSNARE1 IFITM5 AQP7 MAPK8IP1 SPEM1 RBFOX1 MYBPC3 PKP3 HDAC5 UPK2 NFATC1 CYTH4 SH3BP2 RAPGEF3 PITPNM2 OPRL1 CA4 LIMS2 AGXT DOK2 ERMARD NCAPD3 RCN3 RAP1GAP LGALS9 KIF17 SLC13A3 RTL1 CPLX1 SLC25A45 ABCA3 RUNX1 HPX ALOX5 PDPR GFI1B FHL2 GAS7 EFHD1 MCAM ASAP1 ATP8A2 RAB20 PADI4 LIF PDXK CDH23 ISLR OTOP2 EMILIN1 PTBP1 ITGB2 AJAP1 NPTX1 GSN TNFRSF10D RET SLC43A3 MYMK CPN2 GUCY2D SLC25A38 ARHGEF19 INPP5E KRT36 SLC7A5 ADCY1 PRMT8 MS4A5 SFRP1 GMDS TNNT2 TSSC4 ATG13 PEPD ADTRP POC1A CAMK2A DCXR TBXT INPP5D RUNX3 TSPAN32 ACOT7 ZNF583 GALR1 USH1C IGF2 CABP4 ABO HGFAC SLC67A1 VILL FTCD MYOM2 TMC4 CNNM4 BCO1 BCL2L2 ACHE PAXIP1 ANO1 KRTCAP2 SEC14L4 PECAM1 TAFA5 MINDY4 MAG PTH1R LTBP2 UPK3A ENG BAIAP2 ESPNL UNC93A FCGRT CNTFR OBSL1 TRIM56 LEFTY2 SMOC2 TMEM54 FLOT2 APBB1 SLC38A8 DPP6 LRRN2 RHOF ZNF423 IP6K3 TTYH2 ARVCF APBA2 MMP2 CAMKK1 GCK TTC38 TNXB GRM2 TMEM258 NEURL1 ISM1 ZNF75D NMNAT2 IGLL1 NTRK3 TMEM132A IGSF23 ELN PLPPR1 TH FBXL20 CORO7 DPEP1 COL6A1 SLC22A6 WSCD1 RBM38 GRK1 LMOD1 MLPH TNNT3 TBC1D22A GNA15 OXNAD1 SCARA5 VWF LAG3 ZDHHC5 TMC6 SOX10 CCDC157 RAB35 ABCC6 TPRN MRGPRF MSH5 NDRG1 ATP2B2 PDZD4 NKPD1 NOX5 KPNA6 PRODH COL5A3 ZDHHC14 RSPH14 ADAMTS4 FGFR3 SLC6A6 LAMB2 DNAH9 VAMP2 ZIM2 GHRHR STAT6 MBP PFKL TNIP2 PKP1 CYSRT1 SLC22A8 NFKBIE PDE5A C3 UBXN11 SLC22A23 COLQ ADGRA1 DLK1 OTOP3 CAV3 FADS2 RAMP1 NTNG2 MUC1 PLCL2 AKR7A2 ADSS1 AGPAT4 TMEM43 CSPG4 EVI5L FGR ADGRB1 SLC29A4 TRAPPC6A CYP2S1 TWIST2 TJP3 IKBKE SDF2L1 NRN1 DBH MRPS7 FUT1 ASPG SLC38A3 GAS2L2 TSPEAR CACNA1G MINDY1 LOXL1 BARHL1 TRIM29 PEAR1 TXNDC16 SNX33 ATP2A3 RGS11 XKR7 DES BIN1 RBL1 ZMAT4 JUP KCNIP3 MAPK12 WNT5B AK8 MYBPHL AQP1 VWA1 RNF122 COL27A1 ALDH1L1 MSRA LAMB3 LAT2 KCNK9 AIPL1 PCMTD2 DRC7 KLK12 TNP2 TMUB1 UNC119 PRELP CRTC1 KRT19 MGLL UBE2L6 IFI27 DOK5 ADAMTS14 PDE2A TRIML1 PHLDB1 ABCG1 SPDEF RGS9 SMTN PTPN6 B3GAT1 BEGAIN MAML2 STS ABAT SLC6A12 LYSMD4 LHPP TRPV3 TCAF2 TMEM134 CSRP1 DCP1B SLIT3 IL22RA1 RHCG FGF6 SEMA3B LSP1 NRXN2 SUFU NECTIN4 LRRC4B GSG1L FSCN2 CAMP PFKP TRIM47 SMPD3 WDR86 SORCS3 TEP1 RHOBTB2 TNFAIP2 RFX2 COL18A1 CELF4 ARSG SARDH CRYBG2 ANKRD65 TONSL PCBP3 PTP4A3 KLK6 SLC16A6 XKR6 VAC14 MOSPD2 HS6ST2 KLHDC8A EHBP1L1 TNFRSF19 MEF2B DHX58 GGT5 TNS1 RASA3 ERBB2 LDHD ALDH3B1 RARRES2 HDAC10 ACTN3 SPON2 SLC9A3 RABEP2 PTPN7 SLC2A5 GSDMD IL34 ANGPTL4 TIMP2 MICALL2 ATP1A2 CAMK2B NSG1 HR ATP4B FAM167B PIDD1 EPHB2 AGT LFNG TBC1D14 IGFALS EXOC3L4 EXOC3L1 CD82 F7 RPS6KA2 JAKMIP1 UPB1 CKM THBS2 CSGALNACT1 UBASH3A CEL OSBP2 SOST CAPN5 SLC12A3 TMEM184A NOS2 ZNF444 NCAM1 GTPBP10 NTN1 SACK1G PDCD1 VASH1 BOK DHX34

Column: Table_5.XLSX-gene_list_S_vitro-Unnamed_3
Caption: The annotated genes encompassing all DMRs from the six comparisons are summarized in **Supplementary Table S5**  Click here for additional data file
Genes (133): GRIK1 ART1 IYD JOSD1 FRMD5 ADGRB1 EGR1 RALGPS1 LCP2 SELENOH CCDC137 ZNF75D CALY CDH23 PDE5A BARHL1 UBN2 CLDN5 H1-2 SPATC1L TNFRSF1A WRN ZIM2 MRPS11 LFNG LHFPL3 ASCC3 ATP1A1 SORCS3 CD163L1 MSN PRODH SLC16A7 NDRG4 SHKBP1 CASP6 RAB37 GRIA1 CDR2L RPP25L PGAP4 CRHR2 FOXC2 SCARA5 SPON1 DOCK9 FBXL20 UNC5D TBC1D17 RPL19 FIZ1 RARA NFKB1 PEG3 TNNI3 ANKRD13D IER2 ADAMTS3 COTL1 SCNN1A S1PR5 CACNA1B VAMP2 SLC4A11 CDK13 TMEM164 CERS6 CEACAM19 TULP2 SYN1 IGFLR1 RHBDF1 SLC44A5 DYSF SLC43A1 THOC3 SYNPR PPP1R37 ASB4 BTD LAMA4 ADGRE5 CELF4 CUBN MET CCDC116 CAMKMT MTREX PTH2 ENPP3 TRAF4 HR KATNBL1 ZNF395 RGS7 KLF15 PLCB1 GAD1 PRKG1 TFAP2A CTNNA1 TMEM119 RBFOX1 MVB12A RNF122 FKBP2 KIRREL3 RGS9 KCNS1 SPINK4 GFRA3 THBS2 GPI PNPLA2 PREX2 ELAPOR2 TSKS PLOD1 SLC38A9 THAP4 ITIH5 PUDP C1QL2 ADRA1A TMEM229B SLC28A1 LRGUK TTPA MEPCE LSAMP CHMP4B DOK3 ERC2

Column: Table_5.XLSX-gene_list_GV_vivo-Table_S5_8_Genes_in_DMRs_between_GV_vs_in_vivo_MII
Caption: The annotated genes encompassing all DMRs from the six comparisons are summarized in **Supplementary Table S5**  Click here for additional data file
Genes (41): MYCBP2 RAB37 ELAPOR2 CTNNA1 ERC2 GRIA1 PDE5A EGR1 UNC5D GTPBP10 LRGUK MET ADAMTS3 DBN1 SCNN1A TNFRSF1A PFKL CARS1 KIRREL3 PC RNF122 ST8SIA5 PREX2 ATP9B SLC12A2 KCTD1 MGLL ASB4 NRDC EBI3 TNFRSF10D ABCC6 H1-2 SPINK4 FRMD5 SUFU MAGI3 RPL19 WRN MSN PTK2B

Column: Table_5.XLSX-gene_list_GV_vivo-Unnamed_3
Caption: The annotated genes encompassing all DMRs from the six comparisons are summarized in **Supplementary Table S5**  Click here for additional data file
Genes (41): RNF122 TRIM46 PDE5A UBN2 MRPS11 LRGUK SPINK4 SERTAD4 PUDP DOCK9 FCRLB TRIM62 RAB37 ITPR2 MACROD1 LCP2 SORCS3 MAPK11 LOXL4 SGCA ELAPOR2 LSP1 SENP7 ENPP3 CFAP184 SLC38A9 TNFAIP2 KIRREL3 ZNF524 CUBN CALY ZNF787 THBS2 METAP1 SLC22A23 IGFALS SAMD10 PTPN23 SLC4A7 IYD DUSP7

Column: Table_5.XLSX-gene_list_GV_vitro-Table_S5_10_Genes_in_DMRs_between_GV_vs_in_vitro_MII
Caption: The annotated genes encompassing all DMRs from the six comparisons are summarized in **Supplementary Table S5**  Click here for additional data file
Genes (63): YBX1 KLC2 SACK1G MET TNNT2 RNF122 CUBN ELAPOR2 CTNNA1 MNT SPINK4 NSG1 TOM1 SLC38A9 GFRA3 THBS2 MAGI3 SPON2 TNFRSF10D TTC38 MGLL ATP2B2 UBN2 PLCB1 TNFRSF1A PKP1 MRPS11 TAFA5 SHOX KLK6 GRIA1 ADGRB1 CPE BOK MTREX PRDX2 PDE5A ITIH5 LRGUK RALGPS1 ZNF75D DYSF SCNN1A PXDC1 PTK2B KIRREL3 MACROD2 SLC12A2 NFKB1 RPS6KA2 HS6ST2 RAB37 UNC5D PTPN23 SLC5A10 RET ATP2B3 LHFPL3 CNNM4 CD82 ASPG DEPTOR TMEM63C

Column: Table_5.XLSX-gene_list_GV_vitro-Unnamed_3
Caption: The annotated genes encompassing all DMRs from the six comparisons are summarized in **Supplementary Table S5**  Click here for additional data file
Genes (41): CALY GMDS LGALS3BP RAB37 SORCS3 DYSF ADAMTS8 SLC16A7 MACROD1 FRMD5 SLC38A9 CUBN FBXL20 SLC22A23 LRGUK CTNNA1 SP7 TMEM164 RNF122 ENPP3 LSP1 DOCK9 RAMP3 MRPS11 FOXC2 CHRNA4 DPYSL4 KLF15 NRXN2 SPINK4 RGS7 ITIH5 PRKG1 PRODH PDE5A ZNF395 FBXL16 CCDC116 GFRA3 RHOBTB2 KIRREL3

Column: Table_5.XLSX-gene_list_vivo_vitro-Table_S5_12_Genes_in_DMRs_between_in_vivo_MII_vs_in_vitro_MII
Caption: The annotated genes encompassing all DMRs from the six comparisons are summarized in **Supplementary Table S5**  Click here for additional data file
Genes (41): FRMD5 RPS6KA2 LHPP SMPD3 SYN1 LMOD1 ZNF75D UBN2 SPINK4 ZW10 LRGUK ARHGEF19 RAB37 ENPP3 MTREX KIRREL3 CA5A PDE5A LCP2 FGFR1 ZNF423 OPRD1 CUBN THBS2 HS6ST2 SYNPR FUT2 MSN RSPH14 SLC7A5 PUDP PTPN23 UPK2 MACROD1 PHLDB1 RUNX3 TAFA5 RNF122 EFCC1 ZNF787 BIN1

Column: Table_5.XLSX-gene_list_vivo_vitro-Unnamed_3
Caption: The annotated genes encompassing all DMRs from the six comparisons are summarized in **Supplementary Table S5**  Click here for additional data file
Genes (37): DOCK9 PUDP KIRREL3 UBN2 ART1 ERC2 PDE5A TTPA ELAPOR2 ADAMTS3 RPL19 MTREX CDR2L CUBN TTYH1 LRGUK KLF15 CTNNA1 MGLL FRMD5 GFRA3 CHMP4B COPZ2 OSBP2 SPINK4 H1-2 ZNF395 CAPN5 PREX2 ASB4 RNF122 RARA EGR1 CARS1 RAB37 MSN RGS7

Column: Table_4.XLSX-gene_list_in_8-Table_S4_2_Genes_in_DMRs_between_the_8-_and_16-cell_embryos_that_are_hypermethylated_in_the_8-cell_embryos
Caption: associated with intracellular protein transport, cell migration, and DNA-template transcription (Supplementary Figure S3E and **Supplementary Table S4**)  Click here for additional data file
Genes (251): USP20 NOP53 CYGB ZIC3 GSDMD STK25 PIP5K1C APOA5 SCN2A MRPL23 HAAO GTSE1 WDR86 MYBPH FANCC PPP6R1 GNAO1 MICALL2 STAB1 RAPGEFL1 MSI2 CNGB1 LAT2 CCDC85B OGDH JPH3 PRODH DHX34 RARA LAD1 CDK2AP1 DCTN1 CTNNA2 OPLAH SEC61A1 FOXJ1 COPG1 NFATC1 EHMT1 RPUSD1 ZNF75D PHRF1 KBTBD12 SLC39A11 SH3GLB2 NIPSNAP1 GNPTG TBL3 ADCY1 PEAR1 CCDC88B SPNS2 LIMS2 TTYH1 TAFA5 FLNA NSG1 LGALS9 NOS2 INKA1 LGALS3BP AGXT ZMAT4 ZBTB4 CHRNA4 UBE3B COL26A1 PDZD4 TANGO2 PPP2R1A GNAI2 EGR1 CD99 CHD8 COQ8A LSM4 PROM1 CDK13 SLC16A3 ARMC7 ABCA7 IGF2R EFNA2 GMDS RHEB BRAT1 DLK2 VAC14 GGT1 SCNN1B SUFU CTSD PARVB CELF4 KCNQ1 COL27A1 GRINA EPHA2 GGA3 RASA3 CAMK2B LRRTM1 PATZ1 MAD1L1 PTOV1 PTPN18 MAP3K6 TECPR2 PRKCA TXNDC5 LIMK2 WDR25 KIRREL3 TFB1M PC ATN1 RABEP2 FLNC TRIM67 ALDH1L1 AGO2 MAPK8IP3 DEK B4GALNT3 APMAP VSX1 GNG4 ABCA3 TBL1X RNASEH1 MINDY4 ELFN1 NINJ2 CTSL BOK FOXH1 SEC14L5 SLC6A18 PHF19 HDAC11 CLCN2 GTF3C1 TCIRG1 NCKAP5L CARD11 HS6ST3 ITPR3 COL11A2 ULK3 MED15 INSRR AGPAT3 PEG3 TOP3B CFD PSORS1C2 SUDS3 TRAF7 CIAO1 OXNAD1 VAMP2 TUBA8 SULF2 DYNC1LI1 AP1B1 EXOC3 EPHB2 NRXN2 CDK5RAP2 CDIPT ELOVL5 PISD ARHGAP35 VASN ENTPD6 ITGB7 ACADS DIS3L2 TMEM150B SCYL1 AGAP2 ITGB4 UFD1 TRAPPC12 SMG6 TCF20 TP53I11 TEX29 EOGT PACSIN2 CUEDC1 FBF1 LSP1 ZNF70 SAXO4 FBXW5 ACTN1 ENTPD8 FARS2 NXN ZNF592 HEYL CNFN GDAP1L1 EVL NEDD9 PCID2 PRKCSH TAFA4 APBB1 GSX1 SMIM5 GAS2L2 PCGF3 PRKAR1B TP53 EVPL VAX1 C2CD4B CACNB3 PRKRIP1 SLC66A1 BIN1 DRC4 NAA60 COLGALT1 FBXO15 KCTD5 ILF3 NAGPA MBD3 APBA1 PTPN7 RECQL5 KCNIP1 PFKFB3 RGS9 PAK3 BAD STX1A MZT2B AJAP1 TMC6 EEFSEC FAAH TPST2 DGKZ PFKL HDAC7 WNT3 CORO7

Column: Table_4.XLSX-gene_list_in_16-Table_S4_4_Genes_in_DMRs_between_8_vs_16-cell_that_hypermethylated_in_16-cell
Caption: associated with intracellular protein transport, cell migration, and DNA-template transcription (Supplementary Figure S3E and **Supplementary Table S4**)  Click here for additional data file
Genes (680): TIMP2 CSRP1 GRIK5 ACSS1 ULK1 PTPRF RPS6KA2 COQ4 NLGN2 HGS MIGA2 PRKCB MSI2 NUP85 LRRC14 PDE6B PNKD PKP1 TRIM56 ABCB9 ABCA3 COPE SYNDIG1 LLGL1 TFDP1 NDOR1 EPN1 CNPPD1 CHRNA3 ATP6V1C2 UPP1 EMILIN1 TANGO2 TRAPPC9 ASPG RBM19 PDZD4 GRAMD1B UNK TOM1L2 TXNRD2 BRAT1 GPI UPK2 PIN1 MAMDC4 RPS6KB2 GRB7 OPLAH PBX4 TACC3 BAIAP2L2 TBC1D22A PAQR4 AXIN1 ZFTRAF1 OPTC TMEM119 TMEM204 TTYH2 CDIP1 SPATA20 PC PUF60 LDHD POMT1 TFPT MRC2 RAB5C SNX17 AFAP1 RGS9 MAD1L1 GLIPR2 TNK2 PEF1 SMARCB1 DYM PTOV1 GNAT1 ERC2 SLC16A3 SLC39A11 SLCO4A1 SART1 NTMT1 DAGLA TSNARE1 INSIG1 RXRA MAN2A1 WDR1 NAP1L4 RASA3 PFKL POLD1 MAD2L2 ZNF395 CHID1 SUFU TRIM8 TNNT3 CASKIN2 SLC2A8 PHLDB1 GNB1L CSRNP1 CUL1 RAX2 HYAL1 PDK2 RSAD1 TRAPPC12 SUSD4 WIPI2 SND1 ORMDL3 VAT1L FBXW5 PPP6R1 MRGPRX2 INSRR DRD1 OSBP2 PHF1 KCNN4 LRRC8A NHERF2 RNPEP PHF12 PGAP6 PARVB PLA2G2E TMEM63B ARHGAP45 CHERP ADCY1 NR5A2 LPCAT1 PMM1 GRAP RABL6 ESPNL ADCY7 TAF6 RSPH14 PEMT EFNA2 PANK4 ALDH1L1 CCNF ACACA ZBTB46 GNG12 TEX264 IKBKE LEMD2 FBLN1 DGAT1 MACROD1 PCSK7 CPNE2 ASPSCR1 FBXL16 MARK2 ALX4 RNF114 POLR3H ECI1 TNNT2 SORL1 E4F1 CAD NARF FBF1 NR5A1 MFAP4 EHD2 HDAC7 TTLL12 ZNF687 MAP4K2 CHRM4 CEND1 DTX2 ACOT7 LMNA DRC3 BRD9 CCKBR RAB35 DIP2C PRKAR1B CHMP1A HECTD3 DRG2 CORO7 JSRP1 GPR17 TRPV4 NDRG4 ALPL PTPN6 FMO2 LIMD1 BAIAP2 PCGF3 MAPRE1 TWIST2 VAMP2 PLXNB2 SLC26A6 KLC3 TEKT4 SIGIRR TNFRSF4 CD63 STK40 PAMR1 RHBDF1 DFFB MCC PPIL2 SLC6A6 LIMS2 NUDCD3 AQP7 PPDPF ING5 TFEB GPAA1 TBL3 FSCN1 SORCS3 PTK6 PHC2 GSX1 UPB1 COL8A2 MEF2D CNNM4 TGM1 CPZ CAPN1 CIAO3 LRP10 SLC29A4 PNMT MED15 CAMSAP1 TMEM9 THAP4 ATG4B PTPN14 IFT54 D2HGDH ENTPD2 NDE1 KIAA1191 NUP210 TMBIM1 NEK6 MKS1 CARS1 B4GALNT3 CHCHD6 PWWP2B TBC1D16 FIGNL2 ATG2A SLC35E4 TMEM114 EIPR1 NDUFA11 SNX8 ABHD1 FGFRL1 ABHD12 ODF2 SLC5A10 ATP9B SELENOO PLOD3 TPPP CARD9 CDK10 GTPBP10 SLC25A45 BEGAIN ZNF18 NTNG2 SLC47A2 PLEKHM2 SLC27A4 ST14 PPP1R16A KIRREL3 CACNB2 EEFSEC CSNK1E SLC2A11 TMEM201 EPN2 NRDC CAMK2B TBX4 ARHGEF7 HRAS CNGB1 HPS1 ZDHHC14 RCOR2 DBH DYSF DAB2IP DGKZ TCIRG1 UHRF1 ELF3 CSPG5 PRR5 FAM234A NAPB B4GALT2 MAPK8IP3 PCNX3 HYOU1 RXRG ZYX LAT2 LENG8 SIRT6 CDHR5 TSPAN18 PHRF1 STMN3 DGCR6L TRPV6 BNIP3 ALG12 PTP4A3 MSL3 RFX2 ZC3H12A SH3BP5 AGPAT4 LSP1 KCNK9 ASCC3 CTTN CBX2 SEMA7A PSD SERPINB6 SIRPA SERPINB1 HS1BP3 NUDT14 YJU2B WDR46 ASB5 ALDH4A1 NUP62 ZNF444 CLPTM1L LFNG TOLLIP LMF2 LMF1 PYGB ENTPD6 TH GNB2 ADAMTSL2 POLRMT PRKDC SIPA1 INTS1 UBE3C GNA12 EGFL7 TUBGCP2 CERCAM PPP1R16B RALGDS SPECC1L MAPK7 CSPG4 OLFM1 THAP7 ZNF423 ZHX2 MTG1 GBGT1 BTG3 LTBP2 DTD1 GAK LAMB3 SLC9A5 CFAP100 IGFALS F7 UBN2 WNT7A FCSK CDK5RAP2 STAB1 RASGRF1 PADI1 SLC13A4 PKP3 KCNC4 TMEM43 MCRIP1 DTYMK CD82 SPSB3 TCF25 PDGFA STK25 SLC38A8 ZIM2 CRAMP1 FGFR1 MAPK12 AGPAT2 CASP6 RALGPS1 FAM50A CRTC1 TDP1 CPNE9 FARS2 ENTPD8 ZNF296 POR ARHGAP4 SEMA4C GPR179 PNPLA2 POLR2A BCL9L SLC38A3 APBA2 BIN1 MICALL1 EXT2 LAMP1 SGSM1 ELN PIDD1 MED22 KCNQ1 CCSER1 TBC1D24 PM20D1 CPSF1 RHOBTB2 PARVG COL27A1 L3MBTL2 TAFA5 IGF2R LIMS1 KLHL29 TPRN VSTM2L ZNF692 ARHGAP1 DPP3 CRX AP1B1 RBSN CDKL4 SLC66A1 ACOX3 CCDC183 TAOK2 SLC22A23 SMOC2 SMIM5 CBX7 SFT2D1 YBX2 NFATC1 SHROOM3 ADGRB1 MROH1 HTR3C TSPAN4 MAP1S GRTP1 NAPRT ST3GAL4 COL26A1 PRMT1 GGT1 MMD2 NHERF1 AGXT TBCD PER2 SLC22A17 GPR146 MCAT PSMC3 SLC44A4 NAT9 SLC22A31 LRFN4 ZNF629 ERF NPRL3 SLC9A3 ZBTB16 C1QTNF9 IRF4 PCBP3 SLC12A3 MRPL12 SCAP AP5Z1 KCNIP3 BRMS1 ADAP1 RADIL ADCY9 GIGYF1 ZMYND8 FRMD5 GPRC5C IGF2 SLC22A1 MACROH2A1 PRODH CTBP2 OGDHL ARVCF TRMU PDCD11 ACAD9 TMEM130 CARD11 BRD3 VAC14 METRN OTOF IRF9 SFTPB BOK HSF1 LHPP NCAPD3 GAS2L1 SGSM3 EPS15L1 EPHB3 CELSR2 NECTIN2 VPS18 CAPZB TBC1D14 EHMT2 FOXN3 IL6R SLC35H1 TBC1D13 PIK3R2 DUT RGS3 DGCR8 WRN LPIN3 IGLL1 TUBB4B CHTF18 CDHR1 NPDC1 IQSEC1 HPCAL1 SURF4 HDAC11 CCDC157 ZNF75D CYBA BCAS4 BCAR1 ARHGEF10L CTNNBIP1 JPH3 ATP2A3 GMDS ATP2B2 RECQL5 BYSL GATAD2A FAM3A STARD3 ELL HAGH ZNF628 CAMSAP3 GTF2IRD1 OTUB1 SLC17A9 MPRIP PI4KA PKNOX2 NCSTN SIDT2 MYH11 TECPR2 ELAC2 ITFG2 WDR5 TSPEAR LRRK1 GJC2 SARDH FERMT3 NACC2 RGS11 AKT2 PIP5K1C MICALL2 SSBP4 GNA11 ERCC1 COL11A2 FLNA MLXIP TMEM63C AGO2 IGFBP4 ARHGAP25 RNF122 EHMT1 GUCY2D MPP2 CEP131 ACTB ADCK5 DIS3L2 SCTR RUSC2 BET1L UNC5D PPFIA1 PEG3 CORO1B SMARCA4 RAPGEF1 TMEM80 MAFK NSG1 GPR37L1 DCP1B PAK4 SPNS2 EFHD1 PMVK NCAM1 MGLL STX1A GGA3 TCEA2 FGFR4 NTHL1 ADGRA1 DTX1 GPC3 PDCD1 LIG1 LIMK2 CEP295NL RET DPEP1 ADCK2 POLR2J

Column: Table_3.XLSX-gene_list_sperm-Table_S3_2_Hypermethylated_genes_in_sperm
Caption: of muscle contraction regulation, as well as oocyte development, and differentiation (Figure 3D and **Supplementary Table S3**)  Click here for additional data file
Genes (19): COPG2 RHOBTB2 RPS6KA2 ASAP1 SPINK4 CARS1 PLPPR1 FRMD5 RNF122 LHFPL3 PDE5A FBXL20 CUBN CNNM4 CAV3 ZNF75D TNFRSF10D HS6ST2 RAB37

Column: Table_3.XLSX-gene_list_GV-Table_S3_4_Hypermethylated_genes_in_GV
Caption: of muscle contraction regulation, as well as oocyte development, and differentiation (Figure 3D and **Supplementary Table S3**)  Click here for additional data file
Genes (73): RNF122 MET NAA15 HS6ST2 CERS6 ENPP3 ADRA1A ELAPOR2 RGS7 MAGI3 UNC5D WRN PTK2B CNNM4 MTREX H1-2 PIK3CG TNFRSF10D KATNBL1 FBXL20 RAB37 TNFRSF1A NRDC SYNPR MEIS1 UHRF2 NFKB1 PDE5A GFRA3 ZNF395 ADH6 RPL19 CARS1 PREX2 SLC38A9 ERC2 ZNF75D MSN GRIA1 UBN2 MRPS11 KCTD1 FSTL5 COPG2 ASB4 SLC44A5 LRGUK PGAP4 MKLN1 SPINK4 EBI3 ATP1A1 TTPA ADGB MACROD2 SLC16A7 LHFPL3 CTNNA1 CUBN FRMD5 DOCK9 KIRREL3 THOC3 EPHB2 CAMKMT GPM6A RNF8 ASCC3 CDK13 SCNN1A PLCB1 ADAMTS3 DNMT3A

Column: Table_3.XLSX-gene_list_vivo_M-Table_S3_6_Hypermethylated_genes_in_in_vivo_MII
Caption: of muscle contraction regulation, as well as oocyte development, and differentiation (Figure 3D and **Supplementary Table S3**)  Click here for additional data file
Genes (58): UNC5D ASAP1 LRGUK MOSPD2 IYD NFKB1 FBXL20 GPM6A HS6ST2 UNC80 RNF122 ZNF75D MET PUDP SYN1 MSN SLC38A9 GFRA3 UBN2 LCP2 MTREX RPL19 PLCB1 PGAP4 B3GAT1 COPG2 CDK13 PDE5A PRKG1 DOCK9 ASB4 RAB37 PTPRK CNNM4 CTNNA1 RGL1 SLC16A7 WRN MRPS11 RGS7 SYNPR ATP1A1 CUBN PIK3CG MACROD2 ARFGEF1 ADRA1A ZNF395 FRMD5 CAMKMT ENPP3 ADAMTS3 PTPN23 SPINK4 KIRREL3 ELAPOR2 METAP1 LHFPL3

Column: Table_3.XLSX-gene_list_vitro_M-Table_S3_8_Hypermethylated_genes_in_in_vitro_MII
Caption: of muscle contraction regulation, as well as oocyte development, and differentiation (Figure 3D and **Supplementary Table S3**)  Click here for additional data file
Genes (68): DOCK9 TNFRSF1A LRGUK PDE5A SLC44A5 FBXL20 LSAMP KIRREL3 RGS7 ERC2 CARS1 ASCC3 ENPP3 RNF122 MEIS1 CHMP4B NOS1AP RHOBTB2 RAB37 SCNN1A SYN1 SLC38A9 KATNBL1 SLC16A7 RBFOX1 UBN2 GFRA3 PLCB1 CNNM4 EPHB2 COPG2 MOSPD2 PRKG1 ADGB CDK13 TNFRSF10D MACROD2 LAMA4 ZNF75D UNC5D PUDP PLPPR1 FRMD5 SPINK4 ZNF395 CTNNA1 PREX2 SYNPR CERS6 ADH6 MSN CUBN H1-2 LHFPL3 ELAPOR2 ADAMTS3 ATP1A1 IYD RPL19 CAMKMT MET PGAP4 NFKB1 TTPA MRPS11 GRIA1 WRN ASB4

Column: Table_3.XLSX-gene_list_2c-Table_S3_10_Hypermethylated_genes_in_2-cell_stage
Caption: of muscle contraction regulation, as well as oocyte development, and differentiation (Figure 3D and **Supplementary Table S3**)  Click here for additional data file
Genes (20): MTREX HS6ST2 PTPN23 COPG2 ARFGEF1 PLCE1 FBXL20 MKLN1 ASAP1 UBN2 MOSPD2 LRGUK RNF122 SLC16A7 ASCC3 FRMD5 LHFPL3 CUBN MRPS11 KIRREL3

Column: Table_3.XLSX-gene_list_4c-Table_S3_12_Hypermethylated_genes_in_4-cell_stage
Caption: of muscle contraction regulation, as well as oocyte development, and differentiation (Figure 3D and **Supplementary Table S3**)  Click here for additional data file
Genes (29): LRGUK CARS1 LHFPL3 MKLN1 UBN2 MACROD2 COLGALT2 RNF122 ZNF75D GRIA1 ENPP3 CERS6 MRPS11 MTREX COPG2 PDE5A SLC16A7 MET PTK2B PTPN23 FBXL20 CERS3 KIRREL3 NAA15 FRMD5 HS6ST2 ADAMTS3 WRN PGAP4

Column: Table_3.XLSX-gene_list_16c-Table_S3_16_Hypermethylated_genes_in_16-cell_stage
Caption: of muscle contraction regulation, as well as oocyte development, and differentiation (Figure 3D and **Supplementary Table S3**)  Click here for additional data file
Genes (9): MRGPRX2 MACROD2 COPG2 NRDC FRMD5 RPS6KA2 EPHB2 CNNM4 CARS1

Column: Table_2.XLSX-Table_S2_2-Table_S2_2_Genes_with_commonly_methylated_introns_among_all_samples
Caption: cell differentiation and migration, signal transduction, protein localization and metabolic processes (Figure 3B and **Supplementary Table S2**)  Click here for additional data file
Genes (161): BTBD17 NOTCH4 UFD1 RBFOX1 TPM4 PLAC9 PGAP4 FBXL20 SLC16A7 STXBP6 ADAMTS3 ASCC3 HS6ST2 SUFU MOSPD2 RGL1 CDK13 PAXX PARD6G ITIH5 BBS9 CERS3 IYD SYN1 RALGPS1 KATNBL1 ADGB MTREX RARA DOCK9 TERB2 YWHAG SLC71A2 UNC80 NFKB1 ATP1A1 METAP1 PIK3CG SLC12A6 CUBN CARS1 PLCB1 ASAP1 PAK5 CAMKMT ADH6 YBX1 FMO2 RCBTB1 SCNN1A RAB37 PTPRK MRPS11 ANO1 C1QL1 LMF1 CLIC3 MRGPRX2 MEIS1 MYCBP2 LRGUK FSTL5 H1-2 KIRREL3 ADRA1A PRKG1 NOS1AP GPM6A ENPP3 DKK3 CTR9 RNF8 QTMAN PREX2 SNTN UHRF2 DNMT3A RNF122 TMEM150A MACROD2 CNNM4 SLC38A9 CAV3 MET GRIA1 GTSE1 GEMIN8 RGS7 COLGALT2 RPL19 HOOK1 COPG2 PLPPR1 GLDC PRR7 FRMD5 ZNF395 SPINK4 PLCE1 EPHB2 PAK3 VSNL1 MAGI3 PTPN23 UBN2 SHISA9 B3GAT2 MKLN1 ITPR2 RHOU GFRA3 PLA2G4A DCAF6 SLC43A1 GSK3B MSN PDXK WRN AIG1 ARFGEF1 RPS6KA2 LAMA4 ELAPOR2 SYNPR ASB4 PUDP EBI3 ERC2 CLN8 NRDC SLC4A7 LCP2 PDE5A LSAMP KCTD1 UNC5D TTPA TNFRSF10D ZNF75D LHFPL3 SLC44A5 CEP120 CPE RHOBTB2 SORCS3 B3GAT1 CERS6 PTK2B SOX10 HLX SLC39A8 ATP2B2 ZW10 CHMP4B NUDT16L1 TNFRSF1A POU3F1 THOC3 ZEB1 ABTB3 DEXI
